Source: Rummagene, which extracts columns of genes from supplementary tables. Genes are given as human symbols even where the study used another organism, and not in the table's order.

Genes (772): AADAT, ABCC5, ABCF3, ABL2, ABR, ABRAXAS2, ACAT2, ACBD3, ACBD7, ACOD1, ACSL6, ADAD1, ADAM12, ADCK2, ADPRM, AFF4, AFG1L, AFG2A, AGFG1, AGPAT4, AHCTF1, AHDC1, AIFM1, ALG3, ALOX12B, ALOX15B, ALOXE3, ALS2, AMFR, AMPD1, ANGPTL1, ANGPTL3, ANK2, ANKRD28, ANXA5, ANXA6, AOX1, AP2M1, AP4B1, APCDD1L, APLN, APOA1, APOA4, APOA5, APOB, APOC3, ARAP2, ARHGAP36, ARHGEF15, ARID1A, ARL6IP5, ARMC2, ARSJ, ATG2A, ATG4C, ATL3, ATP10D, ATP13A3, ATP13A4, ATP13A5, ATP1B2, ATP2B1, ATP2C1, ATP5F1E, ATPSCKMT, AUNIP, AURKB, AUTS2, AXDND1, BACE1, BAD, BATF2, BBS12, BBS7, BCAS2, BCAT1, BCCIP, BCL2L15, BCORL1, BECN2, BEST3, BHLHA9, BHLHE41, BLTP1, BMAL2, BMP4, BMPR2, BORCS6, BRAF, BRINP2, BTD, BUD13, BZW1, C10orf90, C1QL2, C2orf76, C3orf70, C5orf15, C5orf46, CALN1, CAMK2D, CAMK2N2, CAPN1, CAPN7, CAPZA1, CASP10, CASP8, CATSPER4, CCDC42, CCDC81, CCDC83, CCDC89, CCDC93, CCNG1, CCT2, CCT5, CD164L2, CD52, CDC40, CDC42BPA, CDC42BPG, CDC42EP2, CDC42SE2, CDCA5, CDK15, CDKL3, CDKN3, CDNF, CEP164, CEP290, CEP57L1, CEP85, CFAP52, CFLAR, CGRRF1, CHD3, CHIC2, CHRD, CLCN2, CLEC2L, CLK1, CMBL, CNGA1, CNIH1, CNKSR1, CNTROB, COL14A1, COL4A4, COL6A5, COL6A6, COLEC10, COLQ, COMMD8, COQ8A, CORIN, COX7B2, COX8A, CPD, CPM, CPN2, CPSF6, CREBZF, CRK, CRYBG2, CRYL1, CSDE1, CSF2, CTBP2, CTC1, CTSZ, CYP4B1, DBI, DCLRE1B, DCLRE1C, DCT, DDHD1, DDX18, DENND2A, DENND2C, DHDDS, DHRS7C, DHX32, DNAH2, DNAH9, DNAI7, DNAJC3, DOC2B, DOCK7, DPF2, DPH1, DPH3, DPYSL3, DSCAML1, DTHD1, DUSP6, DVL3, DZIP1, EAF1, EDNRB, EDRF1, EED, EEF1AKMT1, EFNB3, EHD1, EHHADH, EIF2B5, EIF4E3, EIF4G1, ELF4, EN1, ENOX2, ENPP2, EOGT, EPHB3, EPHX1, ERO1A, ESF1, ESRRA, ETFRF1, EXO1, EXOSC9, EXT1, EXTL1, EZR, FAM110D, FAM117B, FAM131A, FAM171A1, FAM20B, FAM217B, FAM43A, FAM53B, FAM76A, FANK1, FBXL3, FBXO38, FCN3, FERMT2, FERMT3, FGF2, FGF9, FGFR1OP2, FGR, FIG4, FKBP2, FLACC1, FLRT1, FLRT3, FMC1, FNDC1, FNIP1, FOXD2, FOXE3, FOXO3, FOXP1, FRMD4A, FRMD4B, FRS2, FSTL4, FTO, FXYD6, FZD4, FZD7, GABRA2, GABRA4, GABRB1, GABRG1, GABRG2, GALNT15, GAS7, GCH1, GDF7, GDF9, GEMIN4, GIN1, GJA3, GJB2, GJB6, GLP2R, GMFB, GNAO1, GNAS, GOSR1, GP5, GPATCH3, GPHA2, GPR119, GPR137, GPR27, GPR3, GPX3, GSX2, GUCY2D, GXYLT2, H3-3A, HACL1, HES1, HES7, HIC1, HIKESHI, HINT1, HIPK1, HIPK2, HMGN2, HMMR, HS1BP3, HSPA4, HTR3C, HTR4, HYCC2, IFI6, IFNG, IFT56, IFT88, IGF2R, IGSF1, IL13, IL17D, IL2, IL21, IL22, IL26, IL4, IL5, INPP5K, INTS13, IRAG2, IRF1, IRS1, IRX3, IRX5, IRX6, ITGA8, ITPKB, ITPR2, JAKMIP2, KANK4, KCNAB3, KCNK4, KCTD7, KDF1, KDM6B, KDM7A, KDR, KIAA2012, KIF3A, KIT, KITLG, KLHL24, KLHL42, KLHL6, KLRG2, KRAS, LAPTM4A, LATS2, LDAH, LDLRAP1, LEAP2, LEFTY2, LGALS12, LIN28A, LIPH, LMNTD1, LMOD3, LNX1, LPCAT2, LRATD2, LRIG2, LRRC10, LRRC15, LSG1, LYRM7, LYZ, MACIR, MACO1, MACROD1, MAGEF1, MAGI3, MAJIN, MAL2, MAN1C1, MANSC4, MAP1LC3C, MAP3K13, MAP3K2, MAP3K4, MAP3K6, MAP4K2, MAP6D1, MARCHF6, MARCO, MARK2, MAS1, MAT2B, MATN3, MDM2, ME3, MED21, MEIG1, MEIKIN, MEN1, METTL16, METTL24, METTL6, MFAP3L, MFF, MICAL1, MICU2, MINDY3, MITF, MIXL1, MMP2, MNT, MOV10, MPHOSPH8, MPP4, MRM3, MRPL18, MRPL49, MRPL57, MRPS33, MRPS35, MSR1, MTFR1L, MTSS1, MYCBP2, MYH13, MYH3, MYH4, MYH8, MYO1C, MYRFL, NAA38, NAA40, NAALADL1, NDEL1, NDST4, NDUFAF5, NDUFB2, NDUFB9, NELFCD, NFIA, NFXL1, NIF3L1, NIPAL1, NMT2, NOP58, NPEPL1, NR0B2, NR2E1, NRAS, NSMCE2, NTN1, NUDC, NUDCD2, NUDT12, NUDT22, NUDT6, NUP107, NWD2, NXN, NYAP2, OBI1, OCRL, OPA1, OR13H1, ORC2, OTUB1, OVCA2, OXNAD1, P4HA2, PAFAH1B2, PAFAH2, PAM, PAQR7, PARP1, PARP12, PARP4, PCDH17, PCSK7, PDGFRA, PDIK1L, PDLIM4, PER1, PFAS, PGCKA1, PGM2, PHACTR3, PHTF1, PICALM, PIGV, PIK3R4, PIK3R5, PIK3R6, PIRT, PITPNA, PLAAT1, PLAAT3, PLAAT5, PLCB3, PLD5, PLG, PNLDC1, POC1B, POLR2H, POU4F1, PPFIBP1, PPIL6, PPIP5K2, PPM1J, PPP1R14B, PPP1R3D, PPP1R8, PPP2CA, PPP2R2B, PPP2R5B, PPP4R2, PRDX5, PRKN, PROC, PROK2, PRPF8, PRSS23, PSEN2, PSMC6, PSMD2, PSPC1, PTPN22, PUM2, PYGM, RAB19, RAB22A, RAB32, RAB33A, RALGPS2, RANGRF, RASAL2, RASGRP2, RASSF8, RBMX2, RCOR2, RCVRN, RELL1, RFLNB, RFTN1, RHBDD1, RHOC, RLIG1, RNF139, RNF214, RNF222, RNF227, RPA1, RPH3AL, RPP38, RPS6KA1, RPS6KA4, RSBN1, RSPH3, RTN4RL1, RYBP, SAC3D1, SAMD12, SAMD4A, SAMD5, SAP18, SASH1, SASH3, SAT2, SBDS, SCARF1, SCCPDH, SCEL, SCGB3A2, SCO1, SDC1, SDE2, SEC16B, SEL1L2, SEMA5A, SENP2, SEPTIN8, SERPINF1, SERPINF2, SESN1, SF1, SGO2, SGSM2, SH3BGRL3, SH3BP5, SHISA6, SHQ1, SHROOM1, SIDT2, SIK3, SIKE1, SKA3, SKP1, SLAIN1, SLC16A1, SLC19A3, SLC22A1, SLC22A11, SLC22A12, SLC22A2, SLC22A3, SLC22A4, SLC22A6, SLC22A8, SLC25A14, SLC25A35, SLC25A45, SLC30A2, SLC35E3, SLC37A3, SLC43A2, SLC5A9, SLC6A2, SLC6A4, SLC9A1, SLCO4C1, SLCO6A1, SMARCA1, SMCO2, SMG6, SMPD2, SMYD4, SNX15, SNX3, SOAT1, SOD2, SOWAHA, SOX5, SPATA6, SPATS2L, SPDYC, SPINDOC, SPINK1, SPINK14, SPINK5, SPINK6, SPINK7, SPINK9, SPRY1, SQLE, SRR, SSPN, ST7L, STEAP3, STIL, STIP1, STK32A, STK38L, STMN1, STRADB, STUM, STX12, STX8, STXBP5, STYX, SUMO1, SUV39H2, SYCP1, SYCP2, SYT6, SYTL1, SYTL3, SYVN1, TAF2, TAFA4, TAGAP, TAGLN, TAL1, TAS2R1, TATDN1, TBC1D1, TBXAS1, TCF7, TCP1, TDRD15, TENM4, TENT5B, TEX35, TEX36, TGDS, THPO, TIGD3, TIMM22, TLCD2, TLCD3A, TM2D1, TM4SF20, TM7SF2, TM7SF3, TMEM107, TMEM126A, TMEM126B, TMEM135, TMEM220, TMEM222, TMEM237, TMEM248, TMEM44, TMEM63A, TMEM88, TMF1, TMIGD1, TMPRSS13, TMTC3, TNFRSF11B, TNIP1, TOR3A, TP53, TPST1, TRABD2B, TRAK2, TRAPPC1, TRARG1, TRIB1, TRIM33, TRIM63, TRMT112, TRNP1, TRPC3, TRPT1, TSHB, TSPAN2, TSR1, TUBB1, TUSC3, TXK, UBN2, UBXN11, UGGT2, UGT8, UQCRQ, UROS, USP1, USP43, UST, VAPB, VEGFB, VPS51, VPS53, VPS8, VWA5B2, WASF2, WASHC5, WDR35, WDR81, WDTC1, WTAP, XPNPEP2, XPO4, XXYLT1, YEATS2, YEATS4, ZBTB24, ZC3H11D, ZC3HAV1, ZDHHC18, ZDHHC20, ZDHHC9, ZFPL1, ZFTA, ZMYM2, ZNF280C, ZNF572, ZNF683, ZNF831, ZNHIT2, ZRANB1
Column: 40104_2020_520_MOESM8_ESM.xlsx-Candidate_gene-Gene
Caption: gradient zone from enrichment analysis. Seventy one of 341 KEGG pathways were significant, and 6**8**  Additional file 8: Supplementary Data 8. Candidate regions and genes in these regions with KEGG and GO results for gradient zone

Genes (82): ACAT2, AGPAT4, ANKS1A, ATP6V1E2, B3GALT4, B4GALT6, BAK1, BLTP3A, CALM2, CRIPT, CUTA, DAXX, DEF6, DSC1, DSC3, DSG1, DSG2, DSG3, DSG4, DST, EPAS1, EPCAM, FANCE, FKBP5, FNDC1, GAREM1, GRM4, HMGA1, IGF2R, ILRUN, IP6K3, ITPR3, KIFC1, LEMD2, MAP3K4, MAS1, MCFD2, MEP1B, MLN, MRPL18, NUDT3, PACSIN1, PHF1, PLG, PNLDC1, PPARD, PRKCE, PRKN, RGL2, RHOQ, RNF125, RNF138, RPL10A, RPS10, RPS18, RSPH3, SCUBE3, SLC22A1, SLC22A2, SLC22A3, SOCS5, SOD2, SPDEF, SRBD1, STPG4, SYNGAP1, TAF11, TAGAP, TAPBP, TCP1, TCP11, TEAD3, TMEM247, TRAPPC8, TTC7A, TTR, TULP1, UQCC2, VPS52, WDR46, WTAP, ZNF76
Column: 40104_2020_520_MOESM5_ESM.xlsx-Candidate_genes-Gene
Caption: analysis. Twelve KEGG pathways were significant from 199 KEGG pathways in total (Supplementary Data **5**)  Additional file 5: Supplementary Data 5. Candidate regions and genes in these regions with KEGG and GO results for body height

Genes (42): ADAMTS9, C3orf49, C4orf46, CHIC2, CIMAP1C, CSPG4, ETFA, ETFDH, FBXO22, FNIP2, GASK1B, GLRB, GRIA2, GSX2, HMG20A, ISL2, KDR, KIT, LINGO1, LNX1, NRG4, PDGFC, PDGFRA, PEAK1, PPID, PRICKLE2, PSMD6, PSTPIP1, RAPGEF2, RCN2, RXFP1, SCAPER, SNTN, SNUPN, SNX33, SPMIP2, SYNPR, THOC7, TLL1, TMEM144, TMEM266, TSPAN3
Column: 40104_2020_520_MOESM3_ESM.xlsx-Candidate_genes-Gene
Caption: variants types were plotted simultaneously in a single Manhattan plot for each phenotype (Fig. **3**)  Additional file 3: Supplementary Data 3. Candidate regions and genes in these regions with KEGG and GO results for coat color

Genes (12): ACOD1, CDKAL1, E2F3, EDNRB, FBXL3, MYCBP2, OBI1, POU4F1, PRL, SCEL, SLAIN1, SOX4
Column: 40104_2020_520_MOESM11_ESM.xlsx-Candidate_gene-Gene
Caption: each phenotype (Fig. 3). Manhattan plots for all the phenotypes are shown in Fig. S3–S**11**  Additional file 11: Supplementary Data 11. Candidate regions and genes in these regions with KEGG and GO results for dressing percentage

Genes (12): ACSL4, ALKBH7, DCT, EDNRB, KITLG, LCORL, NR6A1, PARD3B, PLAG1, PLCB4, PRKCE, RAPGEF2
Column: 40104_2020_Article_520.nxml--Type
Caption: are shown in Table S5. The estimated variance components are shown in Table S6 [**2**]  Summary of the identified candidate regions and important genes of six biological phenotypes. For each phenotype, the candidate genes shown in bold were newly identified in this study while the un-bolded were reported previouslyKIT, PDGFRA, KDRMSRB3, HMGA2, WIF1, LEMD3, GRIP1PPARD, SCUBE3, HMGA1, TEAD3, TULP1, GRM4, NUDT3, RPS10, PACSIN1, SPDEFPRKCENR6A1KITLGMITF

Genes (49): ANKS1A, B3GALT4, BAK1, BLTP3A, CUTA, DAXX, DEF6, DST, FANCE, FKBP5, GNS, GRIP1, GRM4, HELB, HMGA2, ILRUN, IP6K3, IRAK3, ITPR3, KIFC1, LEMD2, LEMD3, MLN, MSRB3, NUDT3, PACSIN1, PHF1, PPARD, RASSF3, RGL2, RPL10A, RPS10, RPS18, SCUBE3, SPDEF, SYNGAP1, TAF11, TAPBP, TBC1D30, TBK1, TCP11, TEAD3, TULP1, UQCC2, VPS52, WDR46, WIF1, XPOT, ZNF76
Column: 40104_2020_520_MOESM4_ESM.xlsx-Candidate_genes-Gene
Caption: of 65 genes was detected in the candidate regions for ear shape (Supplementary Data **4**)  Additional file 4: Supplementary Data 4. Candidate regions and genes in these regions with KEGG and GO results for ear shape

Genes (414): ABCE1, ABCG1, ABHD17A, ABHD2, ABI2, ABL1, ACAN, ACSF3, ADAD2, ADAMTSL5, ADARB2, ADAT3, ADCY10, AHRR, AIF1L, AKAP12, AKAP19, AMH, ANKAR, ANKRD11, ANPEP, AP3S2, APRT, ARR3, ASB6, ASIC5, ASNSD1, ASS1, ASXL1, ATG14, ATP1B1, ATP2B1, ATP2C2, ATP8B3, AWAT1, AWAT2, BPIFA1, BPIFA2, BPIFA3, BPIFB1, BPIFB2, BPIFB3, BPIFB4, BPIFB6, BPNT2, BRD9, BTBD2, C11orf91, C2CD2, C9orf78, CACTIN, CAPRIN1, CBFA2T2, CBFA2T3, CCDC126, CCDC127, CCDC170, CCDC73, CCM2L, CD247, CD28, CDH13, CDH15, CDK10, CDT1, CELF5, CEP290, CEP72, CGRRF1, CHCHD7, CHIC2, CHMP1A, CHMP4B, CIB1, CIBAR2, CLPTM1L, COL3A1, COL5A2, COTL1, CPE, CPNE7, CREG1, CRISPLD2, CSNK1G2, CSTF3, CTLA4, CTSO, CTU2, CXCR4, CYBA, CYP20A1, DACH1, DARS1, DCAF6, DCPH1, DEF8, DGAT2L6, DIAPH2, DIRAS1, DLG3, DLGAP5, DNAAF1, DNMT3B, DOHH, DOT1L, DPEP1, DPT, DRC4, DUSP15, DUSP6, E2F1, EDA, EFCAB8, EFNB1, EIF2S2, ESR1, EXOC3, EXOSC2, FAM110B, FAM3B, FAM78A, FANCA, FANCI, FBXO22, FBXO3, FBXO34, FBXO5, FIBCD1, FKTN, FNBP1, FOXG1, FREM3, FSD1L, FUBP3, FZR1, GAB1, GADD45B, GALNS, GCH1, GDPD2, GIPC3, GLS, GMFB, GNA11, GNA15, GNG7, GPNMB, GPR107, GPR161, GSE1, GSX2, GTPBP4, GUCY1A1, GUCY1B1, HAPLN3, HCK, HHIP, HIBCH, HIPK3, HMCN2, HMG20B, HSBP1, HSDL1, HYCC1, ICOS, IDH2, IGF2BP3, IL17C, IL6, INPP1, IRX2, IRX4, IZUMO4, KCNG4, KDR, KIAA0513, KIAA1549L, KIF3B, KIF4A, KIF7, KIT, KITLG, KLF16, KLHL1, KLHL2, KLHL36, KTN1, LAMC3, LGALS3, LINGO3, LMNB2, LMO2, LPCAT1, LRRC14B, LSM7, LYN, MALSU1, MAPK1IP1L, MBD3, MBTPS1, MC1R, MCM6, MEAK7, MESP1, MESP2, MEX3D, MFGE8, MFSD12, MFSD6, MKNK2, MLYCD, MMAA, MOB3A, MOS, MPC2, MPZL1, MRPL36, MSMO1, MSTN, MTHFD1L, MTRF1L, MVD, MX1, MX2, MYCT1, MYO1B, NAB1, NALF2, NAT10, NCLN, NCS1, NDUFS6, NDUFV3, NECAB2, NECAB3, NFIC, NGRN, NKD2, NME7, NOL4L, NRG4, NTMT1, NUP214, NUP42, OAZ1, ONECUT3, OPHN1, OSGEPL1, OSGIN1, OTUD4, OTUD6A, P2RY4, PABPC5, PABPN1L, PARD3B, PDCD6, PDE9A, PDGFRA, PDRG1, PDZD11, PEAK3, PELI2, PENK, PEX11A, PFKP, PIEZO1, PIP5K1C, PITRM1, PJA1, PKNOX1, PLAG1, PLAGL2, PLEKHG1, PLIN1, PLPP7, PMS1, POC1B, POFUT1, POLG, POMT1, POU2F1, PRDM12, PRDM15, PRKD1, PRRC2B, PRRG4, PRRT1B, PRRX2, PTGES, PXMP4, QRFP, QSER1, R3HDM1, RALY, RAPGEF1, RAPGEF5, RCSD1, REEP6, REXO1, RGS17, RHCG, RIPK4, RLBP1, RLIG1, RMND1, RNF166, RPS20, RSPH1, RUNDC3B, S1PR4, SAMD4A, SCAMP4, SDHA, SDR16C5, SEMA4B, SF3A2, SFT2D2, SGTA, SLC12A7, SLC25A40, SLC37A1, SLC38A8, SLC39A3, SLC40A1, SLC44A1, SLC6A18, SLC6A19, SLC6A3, SLC9A3, SMAD1, SMARCA5, SNAI3, SOCS4, SPATA2L, SPG7, SPIRE2, SPPL2B, STARD8, STAT1, STAT4, SUN5, TAF1C, TAL2, TBPL2, TBX19, TBXA2R, TCF25, TCF3, TCP11L1, TDO2, TEKTIP1, TERT, TFF2, TFF3, TGS1, THOP1, THSD7B, TICRR, TIMM13, TIPRL, TLE2, TLE5, TM9SF4, TMEM192, TMEM260, TMEM266, TMEM38B, TMEM68, TMPRSS3, TMPRSS9, TMTC3, TOMM7, TOR1A, TOR1B, TPPP, TRA2A, TRAPPC2L, TRIP13, TTLL9, U2AF1, UBASH3A, UBXN4, UCK1, UMODL1, USP10, USP20, USP38, VIP, VPS9D1, WDHD1, WDR37, WDR4, WDR75, WDR93, WFDC1, WT1, XCL1, XKR7, YIPF6, ZBTB2, ZBTB21, ZC3H11D, ZC3H18, ZDHHC7, ZFPM1, ZNF276, ZNF341, ZNF462, ZNF469, ZNF554, ZNF555, ZNF710, ZNF827, ZRANB3
Column: 40104_2020_520_MOESM9_ESM.xlsx-Candidate_genes-Gene
Caption: Enrichment analyses were performed on the results of production traits (Supplementary Data **9**)  Additional file 9: Supplementary Data 9. Candidate regions and genes in these regions with KEGG and GO results for sexual maturity

Genes (258): ACBD7, ACER1, ACSL4, ADAM23, ADGRD2, ADGRE1, ALKBH7, AMER1, AMMECR1, ANKRD6, AR, ARHGEF9, ARL6IP6, ARMCX1, ARMCX2, ARMCX3, ARMCX4, ARPC5L, ARRDC5, ASB12, ASPHD2, BEX5, BPNT2, BTK, C1QL3, C3, C6orf163, C9orf40, CA5A, CACNB2, CAPN6, CAPS, CARNMT1, CATSPERD, CCDC68, CD70, CDH17, CENPI, CHCHD7, CHIC2, CHRDL1, CLMB, CLPP, CLRN2, CMKLR1, CMKLR2, CNR1, COX4I1, CPO, CRB3, CRYBB1, CRYBB2, CRYBB3, CSTF2, CYP7A1, DCAF16, DCLRE1C, DCX, DENND1A, DENND1C, DPP9, DPY19L4, DRP2, DYTN, EDA, EDA2R, EEF1B2, EFNB1, EMC8, ESRP1, FAM110B, FAM171A1, FAM184B, FAM237A, FASTKD2, FBXO31, FEM1A, FMNL2, FOXC2, FOXF1, FOXL1, GABRR2, GALNT13, GAPVD1, GCNT1, GEM, GINS2, GJB7, GLA, GNAI1, GNAT3, GOLGA1, GPR108, GRK3, GSE1, GSX2, GTF2F1, GUCY2F, HAO1, HEPH, HNRNPH2, HPS4, HSD11B1L, HSPA5, INO80D, INSR, IRF8, ITGA8, KCNE5, KDM4B, KDR, KHSRP, KIT, KLF7, KLHDC4, LAP3, LAS1L, LCORL, LDB2, LHX2, LONP1, LRG1, LYN, MAP1LC3B, MAPKAP1, MDH1B, MED28, MEIG1, MICOS13, MINDY3, MLLT1, MOS, MSN, MTHFSD, MTMR8, MYDGF, MYO18B, NALF2, NBDY, NCAPG, NDUFA11, NDUFS1, NEK6, NMRK1, NMT2, NOX1, NR5A1, NR6A1, NRP2, NRTN, NSUN6, NXT2, OLFML2A, OPHN1, ORC3, OSTF1, PAK3, PARD3B, PBX3, PCDH19, PCSK5, PDGFRA, PDP1, PENK, PJA1, PLAG1, PLCB1, PLCB4, PLIN3, PLIN4, PLIN5, PM20D2, PNRC1, PPP6C, PRPF40A, PRR22, PSMB7, PSPN, PTER, PTPRD, PTPRS, QDPR, RAB27B, RABEPK, RANBP3, RARS2, RBM12B, RFK, RFX2, RNGTT, RPL35, RPP38, RPRM, RPS20, RRAGD, RTL9, SAFB, SAFB2, SCAI, SDR16C5, SEMA3C, SEMA6B, SEZ6L, SGSM1, SH2D3A, SLC25A23, SLC35A1, SLC7A5, SMIM8, SPACA1, SPIN3, SPIN4, SRPX2, SRSF12, STARD8, SYTL4, TAF7L, TCF4, TFIP11, TGS1, TICAM1, TIMM8A, TIPE1, TMEM164, TMEM35A, TMEM67, TMEM68, TMX4, TNFSF14, TNFSF9, TNMD, TPST2, TRIP10, TRIQK, TRMT2B, TRPM6, TSPAN6, TUBB4A, TXNL1, UBE2J1, UBXN2B, UHRF1, VAV1, VIRMA, VMAC, VSIG4, WDR38, WDR7, WSCD2, XKRX, YIPF6, ZC3H12B, ZC4H2, ZCCHC14, ZDBF2, ZMAT1, ZNF292, ZNRF4
Column: 40104_2020_520_MOESM7_ESM.xlsx-Candidate_genes-Gene
Caption: pathways were significant, and 446 GO terms were also identified as significant (Supplementary Data **7**)  Additional file 7: Supplementary Data 7. Candidate regions and genes in these regions with KEGG and GO results for body weight

Genes (105): ADARB1, AGPAT3, AIRE, ANKRD13C, ANKS1A, ASIC5, B3GALT4, BAK1, BLTP3A, C4orf46, CCDC172, COL18A1, CPE, CTH, CTSO, CUTA, DAXX, DEF6, EDNRB, EMX2, ENO4, ETFDH, FANCE, FBXL3, FKBP5, FNIP2, GASK1B, GFRA1, GRM4, GUCY1A1, GUCY1B1, HSPA12A, ILRUN, IP6K3, ITGB2, ITPR3, KCNK18, KIFC1, KLHL2, LEMD2, LRRC3, MARCHF1, MLN, MSMO1, MYCBP2, NAF1, NEGR1, NPY1R, NPY5R, NUDT3, OBI1, PACSIN1, PCBP3, PFKL, PHF1, PNLIP, PNLIPRP1, PNLIPRP2, PNLIPRP3, POFUT2, POU4F1, PPARD, PPID, PTGER3, PTTG1IP, RAB11FIP2, RAPGEF2, RGL2, RPL10A, RPS10, RPS18, RXFP1, SCEL, SCUBE3, SHTN1, SLAIN1, SLC18A2, SLC19A1, SLX9, SPDEF, SPMIP2, SPMIP5, SRSF11, SUMO3, SYNGAP1, TAF11, TAPBP, TCP11, TDO2, TEAD3, TKTL2, TLL1, TMA16, TMEM144, TMEM192, TRPM2, TSPEAR, TULP1, UBE2G2, UQCC2, VAX1, VPS52, WDR46, ZNF76, ZRANB2
Column: 40104_2020_520_MOESM10_ESM.xlsx-Candidate_gene-Gene
Caption: Additional file 10: Supplementary Data 10. Candidate regions and genes in these regions with KEGG and GO results for lean meat percentage

Genes (149): ADGRA2, ANKS1A, AOX1, ARMCX1, ARMCX2, ARMCX3, ARMCX4, ARMCX5, ATP6V1E2, B3GALT4, BAK1, BCO1, BEX1, BEX3, BEX4, BEX5, BLTP3A, BTK, BZW1, C16orf46, C2orf69, CALM2, CASP10, CDYL2, CENPI, CENPN, CFLAR, CHIC2, CLK1, CMIP, CRIPT, CSTF2, CUTA, DAXX, DDIAS, DEF6, DPP4, DRP2, DYNLRB2, EPAS1, EPCAM, ERLIN2, FAM181B, FANCE, FAP, GAN, GCA, GCG, GLA, GNS, GPATCH2, GPRASP1, GPRASP2, GPRASP3, GRIP1, GRM4, GSX2, HELB, HMGA1, HNRNPH2, HSD17B2, HYCC2, IFIH1, ILRUN, IP6K3, IRAK3, ITPR3, KCNH7, KCNU1, KDR, KIFC1, KIT, LEMD2, LEMD3, LYPLAL1, MAIP1, MCFD2, MLN, MORF4L2, MSRB3, NIF3L1, NOX1, NUDT3, ORC2, PACSIN1, PCF11, PDGFRA, PHF1, PLCG2, PLOD2, PLP1, PLSCR1, PLSCR4, PLSCR5, PPARD, PRCP, PRKCE, PSMD14, RAB30, RAB9B, RASSF3, RGL2, RHOQ, RPL10A, RPS10, RPS18, RRP15, SATB2, SCUBE3, SDR42E1, SGO2, SLC4A10, SOCS5, SPATA17, SPATS2L, SPDEF, SRBD1, SRPX2, STPG4, SYNGAP1, SYTL4, TAF11, TAF7L, TANK, TAPBP, TBC1D30, TBR1, TCEAL1, TCEAL7, TCEAL9, TCP11, TGFB2, TIMM8A, TMEM247, TMEM35A, TRMT2B, TTC7A, TYW5, UNC5D, UQCC2, VPS52, WDR46, WIF1, XKRX, ZIC1, ZIC4, ZMAT1, ZNF703, ZNF76
Column: 40104_2020_520_MOESM6_ESM.xlsx-Candidate_genes-Gene
Caption: 223 genes in candidate regions were used to perform the enrichment analysis (Supplementary Data **6**)  Additional file 6: Supplementary Data 6. Candidate regions and genes in these regions with KEGG and GO results for body length

Paper: PMC7713148
